Paper: PMC9706167
Gene lists read by software from the paper's tables and supplementary files (Rummagene). Names were converted to human gene symbols, whatever the organism studied; row order is not kept.

Column: mmc10.xlsx-Sheet1-Unnamed_1
Caption: Supplemental table S9
Genes (27): SERPINC1 PLXNB3 ARSB NECTIN1 FAM171A2 C1QA SLC12A6 A2M CFH SUSD2 DNER CPD NCLN CHL1 PTPRK SERPING1 ITIH4 ABI3BP PRPF8 GABBR1 CLPTM1 ISLR2 CNTN4 GLDN GABRB1 SERPINA3 WFS1

Column: mmc10.xlsx-Sheet1-Unnamed_4
Caption: Supplemental table S9
Genes (9): SCN1B FAM234B CTSA NLGN4X BTD CBR3 MRC2 GPC1 SLC44A2

Column: mmc10.xlsx-Sheet1-Unnamed_7
Caption: Supplemental table S9
Genes (17): JAM2 VASN CBLN4 IDS NPTN EPHA4 GRM2 PLXNA2 MOG DCN ICAM1 MEGF10 IGSF8 CADM2 LEMD2 SPON1 IGSF1
